Paper: PMC9733434
Source: Rummagene, which extracts columns of genes from supplementary tables. Genes are given as human symbols even where the study used another organism, and not in the table's order.

Column: NIHMS1852524-supplement-2.xlsx-Table_S1-ACMSD; NIHMS1852524-supplement-2.xlsx-Sheet1-ACMSD
Caption: analysis on 1,092 genes involved in the cholesterol metabolism, inflammation, and aerobic glycolysis pathways (**Table S1**)
Genes (1067): A2ML1, A4GNT, ABCA1, ABCA10, ABCA12, ABCA13, ABCA2, ABCA3, ABCA4, ABCA5, ABCA6, ABCA7, ABCA8, ABCA9, ABCB1, ABCB11, ABCB4, ABCC6, ABCD1, ABCG1, ABCG2, ABCG4, ABCG5, ABCG8, ACAA2, ACADL, ACADVL, ACAT1, ACAT2, ACKR1, ACKR2, ACLY, ACOD1, ACOX1, ACOX2, ACSM1, ACSM3, ADAMTS5, ADCY7, ADGRE2, ADGRE5, ADIPOQ, ADPGK, ADRB2, ADSS1, AGER, AGO1, AGO2, AGO3, AGO4, AGT, AGTR1, AIF1, AIM2, AIMP1, AKR1C1, AKR1D1, AKT2, ALB, ALDOA, ALDOB, ALDOC, ALOX15, ALOX15B, ALOX5, ALPK1, AMBP, AMFR, ANGPTL3, ANGPTL4, ANGPTL8, ANPEP, ANXA1, ANXA2, ANXA6, APIP, APOA1, APOA2, APOA4, APOA5, APOB, APOBR, APOC1, APOC2, APOC3, APOC4, APOD, APOE, APOF, APOL1, APOL2, APOL4, APOM, APOO, APP, AREL1, ARG1, ARG2, ARHGAP45, ARID5A, ARL4C, ARRB2, ARV1, ASAH2, ATAD3A, ATG16L1, ATP12A, ATP6V1E1, ATRN, AZU1, B4GALT5, BAAT, BACH2, BCL10, BCL2, BCL2L1, BCL6, BDKRB1, BDKRB2, BEND3, BIRC2, BIRC3, BPGM, BRD4, BRI3, BSG, BUD23, C1QBP, C1QTNF12, C2CD4A, C2CD4B, C2CD4C, C3, C4A, C4B, C4B_2, C5, C5AR2, C9orf72, CAMK1D, CAMK4, CARD16, CARD8, CARD9, CASP1, CASP4, CASP6, CAT, CAV1, CAV3, CAVIN3, CBFA2T3, CCDC25, CCDC3, CCDC39, CCDC40, CCL11, CCL13, CCL15, CCL16, CCL17, CCL18, CCL19, CCL2, CCL20, CCL21, CCL23, CCL24, CCL25, CCL26, CCL3, CCL4, CCL4L1, CCL5, CCL7, CCL8, CCN1, CCN3, CCNO, CCR2, CCR3, CCR5, CCR6, CD14, CD163, CD180, CD200R1, CD209, CD24, CD36, CD44, CD55, CD5L, CD7, CD81, CD96, CDH26, CDH5, CDK9, CEBPA, CEBPB, CEL, CELA2A, CERS6, CES1, CETP, CFAP298, CFAP300, CFTR, CGAS, CH25H, CHGA, CHI3L1, CHIA, CHST1, CHST2, CHST4, CHUK, CKLF, CLC, CLCA1, CLEC12A, CLEC12B, CLEC4A, CLEC4E, CLEC5A, CLEC7A, CLN6, CLN8, CLU, CMKLR2, CNBP, CNR1, CNR2, CNTNAP1, COL6A2, COMMD9, CSF1, CSF1R, CST9, CTH, CTNNA1, CTNNB1, CTNND1, CTRC, CTSG, CTSL, CUBN, CX3CL1, CX3CR1, CXCL1, CXCL10, CXCL11, CXCL13, CXCL2, CXCL3, CXCL5, CXCL8, CXCL9, CYB5R1, CYB5R2, CYB5R3, CYB5R5, CYBA, CYBB, CYBC1, CYLD, CYP11A1, CYP11B1, CYP11B2, CYP1A2, CYP27A1, CYP2C9, CYP2D6, CYP39A1, CYP3A4, CYP46A1, CYP4F3, CYP51A1, CYP7A1, CYP7B1, CYP8B1, DAB2IP, DAG1, DDX3X, DEFB114, DEFB126, DEFB4A, DGAT1, DGAT2, DGKQ, DHCR24, DHCR7, DHDDS, DHH, DHTKD1, DHX15, DHX9, DISP1, DISP3, DNAAF1, DNAAF11, DNAAF19, DNAAF2, DNAAF3, DNAAF4, DNAAF5, DNAAF6, DNAH1, DNAH11, DNAH5, DNAH9, DNAI1, DNAI2, DNAJB13, DNAL1, DNASE1, DNASE1L3, DPP4, DRC1, DRC2, DRC4, DUOX2, DYRK1B, EBP, ECD, EDN1, EEPD1, EGF, EGFR, EGLN3, EHD1, EHD2, EIF6, ELF3, ENO1, ENO2, ENO3, ENO4, ENPP3, ENPP7, ENTPD5, EP300, EPCAM, EPHX2, ERCC5, EREG, ERLIN1, ERLIN2, ESYT2, ESYT3, F2, F2RL1, F7, FABP1, FABP3, FABP4, FABP5, FAP, FBN1, FDFT1, FDPS, FDX1, FDXR, FEM1A, FFAR1, FFAR2, FFAR3, FFAR4, FGF1, FGF19, FGFR4, FHIP2B, FLG, FLNC, FLT1, FMO5, FOXJ1, FOXK1, FOXK2, FOXP3, FPR2, FURIN, FUT4, FUT7, G6PC1, G6PD, GALNT2, GAPDH, GAPDHS, GAS2L2, GBA1, GBA2, GBA3, GBP5, GC, GCG, GCK, GGPS1, GHR, GIT1, GM2A, GNB3, GNE, GNPDA1, GNPDA2, GNPTAB, GPER1, GPI, GPIHBP1, GPLD1, GPM6A, GPR84, GPS2, GPX4, GRAMD1A, GRAMD1B, GRAMD1C, GRHL1, GRIP1, GRN, GSDMD, GULP1, H6PD, HAMP, HAVCR1, HAVCR2, HBB, HCK, HDAC3, HDAC9, HDLBP, HHAT, HHLA2, HIF1A, HIVEP3, HK1, HK2, HK3, HKDC1, HLA-B, HLA-DPA1, HLA-DPB1, HLA-DQA1, HLA-DQA2, HLA-DQB1, HLA-DQB2, HLA-DRB1, HLA-DRB4, HLA-DRB5, HLA-F, HMGB1, HMGB2, HMGCR, HMGCS1, HMGCS2, HNF1A, HNF4A, HOXA9, HP, HPGD, HPSE, HSD17B7, HSD3B1, HSD3B2, HSPA1A, HSPA1B, HTR1A, HYDIN, IDI1, IDI2, IFI16, IFI35, IFITM2, IFITM3, IGFLR1, IHH, IKBKB, IKBKE, IKBKG, IL10, IL10RA, IL10RB, IL12B, IL13, IL17A, IL17C, IL17F, IL17RA, IL17RC, IL17RE, IL18, IL18R1, IL18RAP, IL1A, IL1B, IL1R1, IL1RAP, IL1RN, IL22RA1, IL23A, IL23R, IL26, IL27, IL33, IL34, IL36A, IL36B, IL36G, IL36R, IL36RN, IL37, IL4, IL4R, IL6, IL6ST, ILRUN, INAVA, INHBA, INHBB, INS, INSIG1, INSIG2, IRAK3, IRF1, IRF5, IRGM, ISCU, ITCH, ITGB2, JAK1, JAK3, JPH2, KDM1A, KDM1B, KDM3A, KDM4A, KDM6B, KEAP1, KIR2DS5, KL, KLB, KLF10, KLF15, KLF2, KLKB1, KMT2B, KNG1, KPNB1, KSR2, LACC1, LAMP1, LAMTOR1, LANCL2, LBR, LCAT, LCE3A, LCE3B, LCE3C, LDAH, LDHA, LDHAL6A, LDHAL6B, LDHB, LDHC, LDLR, LDLRAP1, LEP, LEPR, LGALS3, LIMA1, LIN28A, LIPA, LIPC, LIPE, LIPG, LMNA, LOXL3, LPAR1, LPCAT3, LPL, LRP1, LRP5, LRP6, LRP8, LRRC19, LRRC56, LSS, LST1, LTA4H, LTB4R, LTB4R2, LXN, LY86, LY96, LYN, MACIR, MALL, MALRD1, MAPKAPK3, MARCHF6, MARK2, MAZ, MBTPS1, MBTPS2, MCIDAS, MDK, MED13, MED15, MEF2C, MEFV, MEP1B, MFHAS1, MGAT5, MIA2, MIF, MLC1, MLX, MLXIP, MMP2, MMUT, MOV10, MPZ, MR1, MREG, MRGPRX2, MSMO1, MSMP, MSR1, MST1, MT3, MTTP, MUC5B, MVD, MVK, MYD88, MYLIP, MYLK, MYO5B, MYO9A, MYSM1, MZB1, N4BP1, NAIP, NAXE, NCEH1, NCF1, NCF2, NCF4, NCOA1, NCOA2, NCOR1, NCOR2, NDFIP1, NDST1, NDUFV1, NECAB3, NEK10, NFE2L1, NFKB1, NFKB2, NFKBIA, NFKBID, NFKBIZ, NINJ1, NKG7, NLRC3, NLRC4, NLRP1, NLRP10, NLRP11, NLRP12, NLRP13, NLRP14, NLRP2, NLRP3, NLRP4, NLRP5, NLRP6, NLRP7, NLRP8, NLRP9, NLRX1, NME8, NMI, NNMT, NOCT, NOD2, NOS2, NOX1, NPC1, NPC1L1, NPC2, NR0B2, NR1D1, NR1D2, NR1H2, NR1H3, NR1H4, NR1I2, NR1I3, NR3C1, NR4A3, NR5A2, NSDHL, NUPR1, NUS1, NXNL1, ODAD1, ODAD2, ODAD3, ODAD4, OGDH, OGDHL, OGT, OLR1, ORM1, ORM2, OSBP, OSBP2, OSBPL10, OSBPL1A, OSBPL2, OSBPL3, OSBPL5, OSBPL6, OSBPL7, OSBPL8, OSBPL9, OTOP1, OTUD7B, OTULIN, PADI4, PAEP, PARK7, PCSK9, PDGFC, PDK2, PDZK1, PFKFB1, PFKFB2, PFKFB3, PFKFB4, PFKL, PFKM, PFKP, PGAM1, PGAM2, PGAM4, PGK1, PGK2, PGM2L1, PGP, PI4K2A, PIAS1, PIK3CD, PIK3CG, PIN1, PIP4K2A, PIP4P1, PKLR, PKM, PLA2G10, PLA2G12B, PLA2G15, PLA2G1B, PLA2G2A, PLA2G2D, PLA2G2E, PLA2G2F, PLA2G3, PLAA, PLCB1, PLD3, PLD4, PLG, PLGRKT, PLPP1, PLPP6, PLSCR3, PLTP, PMP2, PMVK, PNLIP, PNLIPRP1, PNOC, POGZ, POLA1, PON1, POR, PPARA, PPARD, PPARG, PPBP, PPIA, PPP2CA, PPP2CB, PPP2R1A, PPP2R1B, PPP2R5D, PRG2, PRKAA1, PRKAA2, PRKACA, PRKACB, PRKACG, PRKCA, PRKCG, PRKCQ, PRKCZ, PRKD1, PRMT5, PROM1, PROM2, PRSS1, PRTN3, PRXL2A, PRXL2C, PSMB8, PSTPIP1, PTCH1, PTGDR2, PTGES, PTGS1, PTGS2, PTK2, PTK2B, PXN, PYCARD, PYDC2, PYDC5, RAB11A, RAB11FIP2, RALY, RAN, RARRES2, RBCK1, RC3H1, RC3H2, REG3A, REG3G, REL, RELA, RELB, RELCH, RETN, RHBDF1, RHBDF2, RIPK1, RIPK2, RIPK3, RNF125, RNF145, RNF31, RORA, RPL13A, RPS6KA4, RPS6KA5, RSAD2, RSPH1, RSPH3, RSPH4A, RSPH9, RTKN2, RTN3, RTN4, RXRA, RXRB, S100A12, S100A7A, S100A8, S100A9, SAMD9, SAMHD1, SAR1B, SC5D, SCAP, SCARB1, SCARB2, SCARF1, SCD, SCG3, SCN1A, SCP2, SCP2D1, SCUBE2, SEC14L2, SEC23A, SEC24A, SEC24B, SEC24C, SEC24D, SELP, SELPLG, SEMA7A, SERAC1, SERPINA12, SERPINA3, SERPINB1, SETD4, SFTPA1, SFTPA2, SGMS1, SGMS2, SGPL1, SHARPIN, SHH, SIDT1, SIDT2, SIGIRR, SIGMAR1, SIRT1, SLC10A2, SLC16A1, SLC16A11, SLC22A1, SLC25A51, SLC27A1, SLC27A2, SLC27A5, SLC2A1, SLC2A6, SLC37A4, SLC39A8, SLPI, SMAD2, SMO, SMPD1, SMPDL3A, SMPDL3B, SNX17, SOAT1, SOAT2, SOCS2, SOD1, SORT1, SOX12, SPAG1, SPINK1, SPN, SPRED1, SPRING1, SQLE, SRC, SREBF1, SREBF2, STAB1, STAP2, STAR, STARD3, STARD3NL, STARD4, STARD5, STARD6, STING1, STK10, STOML1, STUB1, STX12, SULT1C3, SULT2A1, SULT2B1, SYCN, SYNCRIP, SYP, SYT7, TBK1, TBL1X, TBL1XR1, TBX21, TEK, TERT, TET1, TFCP2L1, TGFB1, TGFBR1, TGFBR2, TGM2, THBS1, THBS4, THEMIS2, THNSL2, TICAM1, TICAM2, TIGAR, TIPE2, TIRAP, TKTL1, TLR1, TLR10, TLR2, TLR3, TLR4, TLR5, TLR6, TLR7, TLR8, TLR9, TM6SF2, TM7SF2, TMEM258, TMEM41B, TMEM79, TMEM97, TNFAIP2, TNFAIP3, TNFAIP6, TNFSF18, TNIP1, TNIP2, TNIP3, TNRC6A, TNRC6B, TNRC6C, TOLLIP, TPI1, TPP2, TRAF3IP2, TRAF3IP3, TRAP1, TREM1, TREM2, TREX1, TRIL, TRIM62, TSC22D3, TSKU, TSLP, TSPO, TSPO2, TTC12, TTC39B, TXN, UBA1, UBD, UBE2L3, UBE3B, UBIAD1, UBP1, UCN, UFL1, USF1, USP8, VAPA, VAT1L, VCAM1, VDAC1, VDAC2, VDR, VLDLR, VMA12, VMP1, VNN1, VPS4A, VPS4B, VPS51, XBP1, XIAP, YES1, YJEFN3, ZBP1, ZBTB7A, ZC3H12A, ZDHHC8, ZMYND10, ZNF580, ZNFX1

Column: NIHMS1852524-supplement-1.pdf-0-Gene
Caption: studies and shown to exhibit the size and markers characteristic for exosomes.33 Results in **Figure S1A**
Genes (7): ABCB11, CASP6, DNAH11, IL17RA, RTN3, SC5D, SMAD2
